Source: Rummagene, which extracts columns of genes from supplementary tables. Genes are given as human symbols even where the study used another organism, and not in the table's order.

Genes (5): BGLAP, IL6, MMP8, MMP9, TNFRSF11B
Column: JOMFP-29-360.nxml-Table_1-Biomarkers; JOMFP-29-360.nxml-Table_3-Biomarkers; JOMFP-29-360.nxml-Table_5-Unnamed_0

Paper: PMC12507361
